Paper: PMC8290049
Gene lists read by software from the paper's tables and supplementary files (Rummagene). Names were converted to human gene symbols, whatever the organism studied; row order is not kept.

Column: 41598_2021_94200_MOESM6_ESM.xlsx-Phos-Unnamed_16
Caption: Supplementary Information 2
Genes (18): NFAT5, LIMA1, AMBRA1, NPM1, TCEA1, HMGA1, HNRNPD, HNRNPC, RBL1, NOLC1, SRRM1, RB1, TRA2B, PLEC, TRA2A, COPB2, TOP2A, GPATCH8
